Gene lists read by software from the paper's tables and supplementary files (Rummagene). Names were converted to human gene symbols, whatever the organism studied; row order is not kept.

Genes (11): IL17A IL6 IL4 IL15 IL13 IL5 IL1B IL7 IL10 IL9 IL2
Column: MI2019-9356728.nxml--Immune_mediator

Paper: PMC6398019
